Paper: PMC11447991
Gene lists read by software from the paper's tables and supplementary files (Rummagene). Names were converted to human gene symbols, whatever the organism studied; row order is not kept.

Column: 13000_2024_Article_1551.nxml-Table_1-Translocation
Genes (15): SPEN, CDKN2A, POLQ, SYNE1, TP53, MTAP, PLCG2, NRG1, TERT, ETV5, FANCL, CASR, GRIN2A, GATA1, APOB

Column: 13000_2024_Article_1551.nxml-Table_2-MAP3K8_Kinase_Fusion_Partners
Genes (13): PCDH7, STX7, ABLIM1, GNG2, DIP2C, SVIL, ATP2A2, SPECC1, RSU1, LYZL2, CUBN, PRKACB, UBL3
